Paper: PMC7545449
Gene lists read by software from the paper's tables and supplementary files (Rummagene). Names were converted to human gene symbols, whatever the organism studied; row order is not kept.

Column: BN2020-1080521.nxml--Gene
Caption: and 72°C for 1 min (extension). The primers used for qRT-PCR are shown in **Table 1**  PrimersIL-1βReverseIL-4IL-6GFAPCISD2PPAR-βNF-κB p105 subunitsCOX-2RANTESβ-ActinGAPDH
Genes (8): CCL5, CISD2, GAPDH, GFAP, IL1B, IL4, IL6, PTGS2
